Paper: PMC5851482
Source: Rummagene, which extracts columns of genes from supplementary tables. Genes are given as human symbols even where the study used another organism, and not in the table's order.

Column: v1.xml-Table_1-Protein
Genes (8): CALR, CAT, CS, CTSC, GOLGA1, LAMP2, LMNA, RPS6KB1
